Paper: PMC12755271 (part 2 of 2)
Source: Rummagene, which extracts columns of genes from supplementary tables. Genes are given as human symbols even where the study used another organism, and not in the table's order.

Column: media-2.xlsx-Table_S9_BAGHan_gene_expression-Unnamed_1
Genes (668): ABHD1 ABHD15 ABRA ACAA1 ACTR1B ACVR2A ADAMTSL3 ADD1 ADGRF3 ADO ADRA1A ADRA2C AGBL3 AGBL5 AKAP10 AKAP13 AKR1B1 AKR1B10 AKR1B15 ALDH3A1 ALDH3A2 ALDOC ALKBH6 ALPK3 AMZ1 ANGPT1 ANK3 ANKEF1 ANKRD13B ANKRD23 ANKRD36 ANKRD36C ANKRD39 ANKRD54 ANKRD63 ANXA5 APLP1 APOBEC3A APOBEC3C APOBEC3F APOBEC3H APPL2 ARHGAP33 ARID5A ARID5B ARL11 ARPP21 ASPNAT ASTL ASXL2 ATP13A4 ATP13A5 ATP4A ATRAID AVPR1B B9D1 BAIAP2L2 BANP BDH1 BLK BLMH BLTP2 BNIP3L BPGM BRAT1 BTBD3 BTF3L4 BUB1B C12orf75 C16orf95 C1QTNF6 C1orf116 C1orf185 C1orf74 C22orf23 C4BPA C4BPB C8orf74 CA5A CAB39L CABCOCO1 CACNA1E CAD CALD1 CAMK1G CAPNS1 CARD10 CARD11 CBX6 CBY1 CCDC121 CCDC144A CCDC50 CCDC6 CCDC70 CCR4 CD22 CD34 CD46 CD55 CDADC1 CDC42EP1 CDCA2 CDK1 CDKN2C CENPA CEP19 CEP350 CEP55 CGREF1 CHST12 CIAO1 CIB4 CIMIP2C CIMIP4 CLASP2 CLDN1 CLDN16 CLDN23 CLIP3 CMTM6 CNGA3 CNNM3 CNNM4 CNOT10 CNOT4 COA5 CORO6 COX4I1 COX5B COX6B1 COX7A1 CPD CR1 CR1L CR2 CRACDL CRTAP CRYBA1 CSNK1E CTDSPL CTSB CYB5R5 CYP26A1 CYP26C1 CYREN CZIB DCLK3 DDX17 DEFB107B DEFB130A DEFB134 DEFB135 DEFB136 DHRS12 DHRS13 DHRS7B DHX9 DIO1 DLC1 DLEC1 DLEU7 DLG1 DMC1 DMKN DMRTA2 DNAJB7 DNAJC5G DNAL4 DOCK5 DOK7 DPF1 DPYSL2 DPYSL5 DRC1 DRC9 DUSP2 DYNC1LI1 DYNLT2B DYRK3 EBF2 EBPL EFCAB5 EIF2AK4 EIF2B4 EIF2D EIF3B EIF3L EMC2 EMC8 EMILIN1 ENTPD4 EPC2 EPM2AIP1 EPN2 EPS15 ERI1 ETV2 EVPLL EXOC6 EXOG EXOSC9 FAF1 FAHD2B FAM124A FAM167A FAM178B FAM180A FAM187B FAM193A FAM222B FAM227A FAM86B1 FAM86B2 FBXL2 FBXO31 FBXO45 FBXW10 FCAMR FCMR FDFT1 FFAR1 FFAR2 FFAR3 FFAR4 FGF12 FLOT2 FNDC3A FNDC4 FOXC2 FOXF1 FOXL1 FRA10AC1 FSIP1 FXYD1 FXYD3 FXYD5 FXYD7 FYTTD1 G0S2 GALR3 GAPDHS GAREM2 GARRE1 GATA4 GCAT GCKR GGA1 GIT1 GLB1 GMNC GNA12 GNRH1 GOLGA4 GOLGA6L4 GOLGA6L9 GOSR1 GPAT2 GPN1 GPR176 GPR42 GPX7 GRAMD1A GRAP GRK4 GTF3C2 GTPBP1 H1-0 HADHA HADHB HAMP HAUS3 HAUS5 HCST HGFAC HHEX HPN HSD11B1 HSPB6 HTT IDE IER5 IFT172 IFT20 IGFLR1 IL10 IL19 IL1RAP IL20 IL24 IL2RB INPP4A IQCE IRF6 IRF8 ITGA9 ITPRIPL1 JAG1 JMJD1C JOSD1 KANSL3 KCNJ4 KCNK3 KCNRG KCTD17 KCTD9 KDELR3 KHK KIAA1614 KIF11 KIF3C KIF5C KIRREL2 KLHDC4 KLHL25 KMT2B KPNA3 KRT17 KRTCAP3 KRTDAP KTI12 LAMB3 LAMP5 LFNG LGALS1 LGALS2 LGALS9B LGALS9C LGI1 LGI4 LHX4 LIN37 LIPT1 LMAN2L LONRF1 LOXL2 LRCH3 LRFN3 LRPAP1 LRRFIP2 LSR LYAR LYPD6 LYPD6B MAD1L1 MAD2L1 MAFF MAG MAGOH MAP1LC3B MAP2K3 MAPK7 MAPKAPK2 MAPRE3 MBD5 MELTF METTL3 MFHAS1 MFNG MGAT4A MICALL1 MIEF1 MITD1 MKKS MLH1 MLNR MPST MPV17 MR1 MRPL30 MRPL33 MRPL37 MRPL46 MRPS11 MSANTD1 MSRA MTHFSD MTMR9 MUC20 MXD4 MYD88 MYO18A MYOF NCAPH NCBP2 NCF4 NDNF NEFM NEIL2 NEK8 NELFA NFASC NFKBID NICOL1 NKX3-1 NMB NOP14 NPHS1 NPTXR NRBF2 NRBP1 NRDC NRROS NSD2 NSG1 NSRP1 NTRK3 NUAK1 NUDT1 NUFIP2 NUP205 OPA1 ORC4 OSBPL9 OST4 OSTN OTOF OTOP1 OXR1 OXSR1 P3H2 PAK2 PAK5 PAK6 PCYT1A PDCD6IP PDE5A PDE6C PDE8A PDXP PFKFB2 PHF11 PHF12 PICK1 PIGR PIGS PIGX PIGZ PINX1 PIPOX PLA2G6 PLCB2 PLCD1 PLXNA2 PM20D1 PMFBP1 PNMA2 POLDIP2 POLN POLR2F POLR2I POLR3B PPM1G PPP1R14A PPP1R3B PPP2R2A PRDM5 PREB PROCA1 PRODH2 PROSER3 PRPF38A PRR30 PRSS55 PSENEN PTK2B PYDC2 QRFPR RAB10 RAB11FIP4 RAB34 RAB3B RAC2 RASGRP1 RBKS RBM42 RBP4 RCBTB1 RGS12 RGS8 RHOBTB1 RHOT1 RNASEH2B RND3 RNF11 RNF168 RNF4 RP1L1 RPL23A RPL35A RSPO2 RTKN2 RUBCN SACK1G SARM1 SBSN SCN1B SCN5A SDF2 SDHAF1 SDK1 SEC11A SELENOI SEMA4C SENP5 SERPINE3 SERTAD4 SETDB2 SEZ6 SH3BP1 SH3BP2 SLC13A2 SLC13A4 SLC16A8 SLC22A14 SLC26A9 SLC28A1 SLC30A3 SLC35B4 SLC35F6 SLC35G1 SLC35G5 SLC46A1 SLC47A1 SLC47A2 SLC4A1AP SLC51A SLC5A10 SLC5A6 SLC75A1 SLC7A5 SLX4IP SMCO1 SMIM43 SNAP25 SNX17 SNX8 SOX7 SPAG11A SPAG11B SPATA31H1 SPECC1 SPINT2 SPRY1 SPRYD7 SPTLC3 SRP14 SSH2 ST13 STAC STARD7 STMN4 STMP1 STRA8 STX6 SUN2 SUPT6H SUSD5 SUZ12 SYNE4 SYNGR1 TAB1 TAOK1 TBCB TCF23 TFRC THAP8 THBS1 TLCD1 TM4SF19 TMCO5A TMEM11 TMEM127 TMEM128 TMEM131 TMEM140 TMEM147 TMEM184A TMEM184B TMEM207 TMEM214 TMEM26 TMEM263 TMEM74 TMIGD1 TMPPE TMPRSS6 TNIP2 TNKS TOMM22 TP53I13 TP63 TRAF3IP3 TRAF4 TRANK1 TRIM13 TRIM35 TRIM54 TRIM71 TRIOBP TRMT9B TSGA10 TSLIG3B TST TTC39A TTYH3 TUT4 TXNDC12 TYROBP U2AF1L4 UBP1 UBXN7 UCN ULK2 UNC50 UPK1A USF2 USP17L2 USP22 UTP25 UTS2B VILL VMA12 VTN VWA3B WASHC4 WDR53 WDR62 WDR73 WDR91 XKR6 XPNPEP3 XPR1 YIPF1 YOD1 ZAP70 ZBTB32 ZBTB49 ZCCHC14 ZDHHC19 ZEB2 ZFP14 ZFP82 ZFYVE28 ZFYVE9 ZNF146 ZNF181 ZNF211 ZNF260 ZNF30 ZNF302 ZNF365 ZNF382 ZNF395 ZNF461 ZNF512 ZNF513 ZNF529 ZNF565 ZNF566 ZNF592 ZNF599 ZNF705B ZNF705D ZNF705G ZNF792 ZNF850 ZSCAN2

Column: media-2.xlsx-Table_S11_BAGHan_GWAS_catalog-Unnamed_20
Genes (77): ACTR1B ACVR2A ADD1 AGBL5 AKAP10 AKAP13 AMZ1 ANGPT1 ARHGAP33 BAIAP2L2 BLK BNIP3L C16orf95 C1orf185 CABCOCO1 CD34 CD46 CGREF1 CLASP2 CR1 CR1L CYP26C1 DLG1 DPYSL5 EPS15 ERI1 EXOC6 FAM167A FBXL2 GCAT GMNC GNA12 GOLGA4 HGFAC HTT IGFLR1 ITGA9 KCNK3 KHK KIAA1614 KMT2B LIN37 LRRFIP2 MAPRE3 MBD5 MICALL1 MLH1 MSANTD1 MTMR9 MYO18A NEIL2 NUAK1 ORC4 OSBPL9 PDE8A PICK1 POLR2F PRAG1 PRDM5 PROSER3 PRR30 PSENEN RGS12 RP1L1 SLC16A8 SPECC1 STX6 TAOK1 TMEM131 TRANK1 TRIOBP TTC39A UBP1 UPK1A XKR6 ZAP70 ZBTB32

Column: media-2.xlsx-Table_S14_32_genes-Table_S14_Genes_mapped_by_all_four_methods_positional_eQTL_chromatin_interaction_and_MAGMA_gene-based_test; media-2.xlsx-Table_S14_32_genes-Unnamed_1
Genes (31): AKAP10 ALKBH5 ANKAR ARHGAP27 CARF CRHR1 FLII ICA1L INPP5A KANSL1 KLF3 LLGL1 MAPT MYO15A NBEAL1 NKX6-2 ORMDL1 OSGEPL1 PLEKHM1 PMS1 PWWP2A RPSA RUNX2 SHMT1 SLC25A38 SPPL2C STH STX6 TOMM40 TTC1 WDR12

Column: media-2.xlsx-Table_S15_mapped_genes-Table_S15_Genes_implicated_via_positional_eQTL_or_chromatic_interaction_mapping
Genes (376): AARS2 ABI2 ACAA1 ACBD4 ACVR2B ADAM11 ADAM19 ADAM8 ADGRA1 ADORA2B ADRA1B AKAP10 AKAP19 ALDH3A1 ALDH3A2 ALKBH5 ALS2 ANKAR ANKRD63 AOC2 APOC1 APOC2 APOC4 APOE APPL2 ARHGAP27 ARL17A ARL17B ASNSD1 ATP10B ATPAF2 B9D1 BCAM BECN1 BLOC1S3 BMPR2 BNIP3 BUB1B C12orf75 C17orf58 C1QL1 C1QTNF2 CACNA1E CALCRL CALY CAND2 CAPN7 CARF CATSPERT CBLC CCDC144A CCDC174 CCDC43 CCK CCNJL CCR8 CD28 CDC27 CDK15 CDRT15L2 CEACAM16 CEACAM19 CENPF CEP350 CFAP46 CFLAR CHCHD4 CLASRP CLPTM1 COL3A1 COL5A2 COPS3 CRHR1 CSRNP1 CTLA4 CTNNB1 CX3CR1 CYFIP2 CYP20A1 CYP2E1 DBF4B DCAKD DHRS7B DHX9 DMPK DMWD DNAAF19 DPYSL4 DRC3 DRC5 DRG2 DTHD1 EBF1 ECHS1 EFCAB13 EFTUD2 EIF1B EIF2AK4 EML2 ENPP4 ENPP5 ENTPD3 EPN2 ERCC1 ERCC2 EVPLL EXOG FABP6 FAM114A1 FAM117B FAM187A FAM194C FBLN2 FBXO46 FBXW10 FGD5 FLACC1 FLCN FLII FMNL1 FNDC9 FOSB FOXO3 FSIP1 FUOM FZD2 FZD7 GABRA1 GABRA6 GABRB2 GEMIN7 GFAP GID4 GJC1 GLS GORASP1 GOSR2 GPR176 GPR4 GRAP GRN HDAC11 HEXIM1 HEXIM2 HIBCH HIGD1B HOXB1 HOXB2 ICA1L ICOS IER5 IGSF23 IL12B INO80D INPP1 INPP5A IRF2BP1 ITGA9 ITGB3 JAKMIP3 KANSL1 KCNK2 KCTD3 KIAA1614 KIAA2012 KIF18B KLB KLC3 KLF3 KLHL5 KNDC1 KPNB1 KRT17 LGALS9B LGALS9C LHX4 LIAS LLGL1 LRRC27 LRRC37A LRRC37A2 LRRC37A3 LYPD5 LYZL4 MAP2K3 MAPK7 MAPT MED9 MEIOC METTL3 MFAP4 MFSD6 MIEF2 MOBP MPP3 MPP4 MPRIP MR1 MSTN MTG1 MYD88 MYL4 MYO15A MYRIP NAB1 NANOS2 NBEAL1 NECTIN2 NEMP2 NIPAL4 NKX6-2 NMT1 NOP58 NPEPPS NR2C2 NRP2 NSF NT5M NUAK1 NUP210 OPA3 ORMDL1 OSGEPL1 OXSR1 PAOX PARD3B PEMT PGM2 PLCB2 PLCD3 PLD6 PLEKHM1 PMS1 PNPO POLR1G POLR3B PPM1N PPP1R13L PPP1R37 PPP2R2D PRAP1 PROX1 PRPSAP2 PRR15L PSME3 PTPN14 PTTG1 PTTG2 PVR PWWP2A PWWP2B QPCTL QSOX1 RAI1 RAPH1 RASD1 RASGRP1 RCAN2 RELL1 RFC1 RGS8 RNF145 RPL14 RPL32 RPL9 RPRML RPS6KC1 RPSA RTN2 RUNDC3A RUNX2 SACK1G SCN10A SCN11A SCN5A SHMT1 SIX5 SLC25A38 SLC25A39 SLC40A1 SLC47A1 SLC47A2 SLC5A10 SLC6A11 SLC6A6 SLU7 SMCR8 SMYD2 SNRPD2 SP6 SPATA32 SPATS1 SPECC1 SPPL2C SPRN SREBF1 SRP14 STAT1 STH STK32C STRADB STX6 SUMO1 SUPT3H SYCE1 TBC1D1 TBC1D26 TBC1D28 TBKBP1 TBX21 TFPI THBS1 TLR1 TLR10 TLR6 TMCO5A TMEM11 TMEM156 TMEM237 TMEM263 TMEM43 TNFRSF13B TOM1L2 TOMM40 TOP3A TRAK2 TRAPPC6A TSLIG3B TTC1 TTC21A TUBGCP2 TVP23B UBE2K UBLCP1 UGDH ULK2 USH2A USP22 USP6 UTF1 VASP VENTX VIPR1 WASHC4 WDR12 WDR19 WDR48 WDR75 WNT3 WNT7A WNT9B XIRP1 XPC XPR1 ZBED8 ZDBF2 ZNF112 ZNF155 ZNF222 ZNF225 ZNF226 ZNF227 ZNF230 ZNF233 ZNF235 ZNF283 ZNF284 ZNF285 ZNF286A ZNF287 ZNF296 ZNF511 ZNF619 ZNF624 ZNF648 ZSWIM2

Column: media-2.xlsx-Table_S15_mapped_genes-Unnamed_1
Genes (378): AARS2 ABI2 ACAA1 ACBD4 ACBD6 ACVR2B ADAM11 ADAM19 ADAM8 ADGRA1 ADORA2B ADRA1B AKAP10 AKAP19 ALDH3A1 ALDH3A2 ALKBH5 ALS2 ANKAR ANKRD63 AOC2 APOC1 APOC2 APOC4 APOE APPL2 ARHGAP27 ARL17A ARL17B ASNSD1 ATP10B ATPAF2 B9D1 BCAM BECN1 BLOC1S3 BMPR2 BNIP3 BUB1B C12orf75 C17orf58 C1QL1 C1QTNF2 CACNA1E CALCRL CALY CAND2 CAPN7 CARF CATSPERT CBLC CCDC144A CCDC174 CCDC43 CCK CCNJL CCR8 CD28 CDC27 CDK15 CDRT15L2 CEACAM16 CEACAM19 CENPF CEP350 CFAP46 CFLAR CHCHD4 CLASRP CLPTM1 COL3A1 COL5A2 COPS3 CRHR1 CSRNP1 CTLA4 CTNNB1 CX3CR1 CYFIP2 CYP20A1 CYP2E1 DBF4B DCAKD DHRS7B DHX9 DMPK DMWD DNAAF19 DPYSL4 DRC3 DRC5 DRG2 DTHD1 EBF1 ECHS1 EFCAB13 EFTUD2 EIF1B EIF2AK4 EML2 ENPP4 ENPP5 ENTPD3 EPN2 ERCC1 ERCC2 EVPLL EXOG FABP6 FAM114A1 FAM117B FAM187A FAM194C FBLN2 FBXO46 FBXW10 FGD5 FLACC1 FLCN FLII FMNL1 FNDC9 FOSB FOXO3 FSIP1 FUOM FZD2 FZD7 GABRA1 GABRA6 GABRB2 GEMIN7 GFAP GID4 GJC1 GLS GORASP1 GOSR2 GPR176 GPR4 GRAP GRN HDAC11 HEXIM1 HEXIM2 HIBCH HIGD1B HOXB1 HOXB2 ICA1L ICOS IER5 IGSF23 IL12B INO80D INPP1 INPP5A IRF2BP1 ITGA9 ITGB3 JAKMIP3 KANSL1 KCNK2 KCTD3 KIAA1614 KIF18B KLB KLC3 KLF3 KLHL5 KNDC1 KPNB1 KRT17 LGALS9B LGALS9C LHX4 LIAS LLGL1 LRRC27 LRRC37A LRRC37A2 LRRC37A3 LYPD5 LYZL4 MAP2K3 MAPK7 MAPT MED9 MEIOC METTL3 MFAP4 MFSD6 MIEF2 MOBP MPP3 MPP4 MPRIP MR1 MSTN MTG1 MYD88 MYL4 MYO15A MYRIP NAB1 NANOS2 NATD1 NBEAL1 NECTIN2 NEMP2 NIPAL4 NKX6-2 NMT1 NOP58 NPEPPS NR2C2 NRP2 NSF NT5M NUAK1 NUP210 OPA3 ORMDL1 OSGEPL1 OXSR1 PAK6 PAOX PARD3B PEMT PGM2 PLCB2 PLCD3 PLD6 PLEKHM1 PMS1 PNPO POLR1G POLR3B PPM1N PPP1R13L PPP1R37 PPP2R2D PRAP1 PROX1 PRPSAP2 PRR15L PSME3 PTPN14 PTTG1 PTTG2 PVR PWWP2A PWWP2B QPCTL QSOX1 RAI1 RAPH1 RASD1 RASGRP1 RCAN2 RELL1 RFC1 RGS8 RNF145 RPL14 RPL32 RPL9 RPRML RPS6KC1 RPSA RTN2 RUNDC3A RUNX2 SACK1G SCN10A SCN11A SCN5A SHMT1 SIX5 SLC25A38 SLC25A39 SLC40A1 SLC47A1 SLC47A2 SLC5A10 SLC6A11 SLC6A6 SLU7 SMCR8 SMYD2 SNRPD2 SP6 SPATA32 SPATS1 SPECC1 SPPL2C SPRN SREBF1 SRP14 STAT1 STH STK32C STRADB STX6 SUMO1 SUPT3H SYCE1 TBC1D1 TBC1D26 TBC1D28 TBKBP1 TBX21 TFPI THBS1 TLR1 TLR10 TLR6 TMCO5A TMEM11 TMEM156 TMEM237 TMEM263 TMEM43 TNFRSF13B TOM1L2 TOMM40 TOP3A TRAK2 TRAPPC6A TSLIG3B TTC1 TTC21A TUBGCP2 TVP23B UBE2K UBLCP1 UGDH ULK2 USH2A USP22 USP6 UTF1 VASP VENTX VIPR1 WASHC4 WDR12 WDR19 WDR48 WDR75 WNT3 WNT7A WNT9B XIRP1 XPC XPR1 ZBED8 ZDBF2 ZNF112 ZNF155 ZNF222 ZNF225 ZNF226 ZNF227 ZNF230 ZNF233 ZNF235 ZNF283 ZNF284 ZNF285 ZNF286A ZNF287 ZNF296 ZNF511 ZNF619 ZNF624 ZNF648 ZSWIM2

Column: media-2.xlsx-Table_S15_mapped_genes-Unnamed_8
Genes (379): AARS2 ABI2 ACAA1 ACBD4 ACBD6 ACVR2B ADAM11 ADAM19 ADAM8 ADGRA1 ADORA2B ADRA1B AKAP10 AKAP19 ALDH3A1 ALDH3A2 ALKBH5 ALS2 ANKAR ANKRD63 AOC2 APOC1 APOC2 APOC4 APOE APPL2 ARHGAP27 ARL17A ARL17B ASNSD1 ATP10B ATPAF2 B9D1 BCAM BECN1 BLOC1S3 BMPR2 BNIP3 BUB1B C12orf75 C17orf58 C1QL1 C1QTNF2 CACNA1E CALCRL CALY CAND2 CAPN7 CARF CATSPERT CBLC CCDC144A CCDC174 CCDC43 CCK CCNJL CCR8 CD28 CDC27 CDK15 CDRT15L2 CEACAM16 CEACAM19 CENPF CEP350 CFAP46 CFLAR CHCHD4 CLASRP CLPTM1 COL3A1 COL5A2 COPS3 CRHR1 CSRNP1 CTLA4 CTNNB1 CX3CR1 CYFIP2 CYP20A1 CYP2E1 DBF4B DCAKD DHRS7B DHX9 DMPK DMWD DNAAF19 DPYSL4 DRC3 DRC5 DRG2 DTHD1 EBF1 ECHS1 EFCAB13 EFTUD2 EIF1B EIF2AK4 EML2 ENPP4 ENPP5 ENTPD3 EPN2 ERCC1 ERCC2 EVPLL EXOG FABP6 FAM114A1 FAM117B FAM187A FAM194C FBLN2 FBXO46 FBXW10 FGD5 FLACC1 FLCN FLII FMNL1 FNDC3A FNDC9 FOSB FOXO3 FSIP1 FUOM FZD2 FZD7 GABRA1 GABRA6 GABRB2 GEMIN7 GFAP GID4 GJC1 GLS GORASP1 GOSR2 GPR176 GPR4 GRAP GRN HDAC11 HEXIM1 HEXIM2 HIBCH HIGD1B HOXB1 HOXB2 ICA1L ICOS IER5 IGSF23 IL12B INO80D INPP1 INPP5A IRF2BP1 ITGA9 ITGB3 JAKMIP3 KANSL1 KCNK2 KCTD3 KIAA1614 KIF18B KLB KLC3 KLF3 KLHL5 KNDC1 KPNB1 KRT17 LGALS9B LGALS9C LHX4 LIAS LLGL1 LRRC27 LRRC37A LRRC37A2 LRRC37A3 LYPD5 LYZL4 MAP2K3 MAPK7 MAPT MED9 MEIOC METTL3 MFAP4 MFSD6 MIEF2 MOBP MPP3 MPP4 MPRIP MR1 MSTN MTG1 MYD88 MYL4 MYO15A MYRIP NAB1 NANOS2 NATD1 NBEAL1 NECTIN2 NEMP2 NIPAL4 NKX6-2 NMT1 NOP58 NPEPPS NR2C2 NRP2 NSF NT5M NUAK1 NUP210 OPA3 ORMDL1 OSGEPL1 OXSR1 PAK6 PAOX PARD3B PEMT PGM2 PLCB2 PLCD3 PLD6 PLEKHM1 PMS1 PNPO POLR1G POLR3B PPM1N PPP1R13L PPP1R37 PPP2R2D PRAP1 PROX1 PRPSAP2 PRR15L PSME3 PTPN14 PTTG1 PTTG2 PVR PWWP2A PWWP2B QPCTL QSOX1 RAI1 RAPH1 RASD1 RASGRP1 RCAN2 RELL1 RFC1 RGS8 RNF145 RPL14 RPL32 RPL9 RPRML RPS6KC1 RPSA RTN2 RUNDC3A RUNX2 SACK1G SCN10A SCN11A SCN5A SHMT1 SIX5 SLC25A38 SLC25A39 SLC40A1 SLC47A1 SLC47A2 SLC5A10 SLC6A11 SLC6A6 SLU7 SMCR8 SMYD2 SNRPD2 SP6 SPATA32 SPATS1 SPECC1 SPPL2C SPRN SREBF1 SRP14 STAT1 STH STK32C STRADB STX6 SUMO1 SUPT3H SYCE1 TBC1D1 TBC1D26 TBC1D28 TBKBP1 TBX21 TFPI THBS1 TLR1 TLR10 TLR6 TMCO5A TMEM11 TMEM156 TMEM237 TMEM263 TMEM43 TNFRSF13B TOM1L2 TOMM40 TOP3A TRAK2 TRAPPC6A TSLIG3B TTC1 TTC21A TUBGCP2 TVP23B UBE2K UBLCP1 UGDH ULK2 USH2A USP22 USP6 UTF1 VASP VENTX VIPR1 WASHC4 WDR12 WDR19 WDR48 WDR75 WNT3 WNT7A WNT9B XIRP1 XPC XPR1 ZBED8 ZDBF2 ZNF112 ZNF155 ZNF222 ZNF225 ZNF226 ZNF227 ZNF230 ZNF233 ZNF235 ZNF283 ZNF284 ZNF285 ZNF286A ZNF287 ZNF296 ZNF511 ZNF619 ZNF624 ZNF648 ZSWIM2

Column: media-2.xlsx-Table_S16_gene2func_heatmap2-Table_S16_Gene_expression_heatmap_v8_54_tissue_types_using_average_expression_per_label_log2_transformed
Genes (375): AARS2 ABI2 ACAA1 ACBD4 ACVR2B ADAM11 ADAM19 ADAM8 ADGRA1 ADORA2B ADRA1B AKAP10 AKAP19 ALDH3A1 ALDH3A2 ALKBH5 ALS2 ANKAR ANKRD63 AOC2 APOC1 APOC2 APOC4 APOE APPL2 ARHGAP27 ARL17A ARL17B ASNSD1 ATP10B ATPAF2 B9D1 BCAM BECN1 BLOC1S3 BMPR2 BNIP3 BUB1B C12orf75 C17orf58 C1QL1 C1QTNF2 CACNA1E CALCRL CALY CAND2 CAPN7 CARF CATSPERT CBLC CCDC144A CCDC174 CCDC43 CCK CCNJL CCR8 CD28 CDC27 CDK15 CDRT15L2 CEACAM16 CEACAM19 CENPF CEP350 CFAP46 CFLAR CHCHD4 CLASRP CLPTM1 COL3A1 COL5A2 COPS3 CRHR1 CSRNP1 CTLA4 CTNNB1 CX3CR1 CYFIP2 CYP20A1 CYP2E1 DBF4B DCAKD DHRS7B DHX9 DMPK DMWD DNAAF19 DPYSL4 DRC3 DRC5 DRG2 DTHD1 EBF1 ECHS1 EFCAB13 EFTUD2 EIF1B EIF2AK4 EML2 ENPP4 ENPP5 ENTPD3 EPN2 ERCC1 ERCC2 EVPLL EXOG FABP6 FAM114A1 FAM117B FAM194C FBLN2 FBXO46 FBXW10 FGD5 FLACC1 FLCN FLII FMNL1 FNDC9 FOSB FOXO3 FSIP1 FUOM FZD2 FZD7 GABRA1 GABRA6 GABRB2 GEMIN7 GFAP GID4 GJC1 GLS GORASP1 GOSR2 GPR176 GPR4 GRAP GRN HDAC11 HEXIM1 HEXIM2 HIBCH HIGD1B HOXB1 HOXB2 ICA1L ICOS IER5 IGSF23 IL12B INO80D INPP1 INPP5A IRF2BP1 ITGA9 ITGB3 JAKMIP3 KANSL1 KCNK2 KCTD3 KIAA1614 KIAA2012 KIF18B KLB KLC3 KLF3 KLHL5 KNDC1 KPNB1 KRT17 LGALS9B LGALS9C LHX4 LIAS LLGL1 LRRC27 LRRC37A LRRC37A2 LRRC37A3 LYPD5 LYZL4 MAP2K3 MAPK7 MAPT MED9 MEIOC METTL3 MFAP4 MFSD6 MIEF2 MOBP MPP3 MPP4 MPRIP MR1 MSTN MTG1 MYD88 MYL4 MYO15A MYRIP NAB1 NANOS2 NBEAL1 NECTIN2 NEMP2 NIPAL4 NKX6-2 NMT1 NOP58 NPEPPS NR2C2 NRP2 NSF NT5M NUAK1 NUP210 OPA3 ORMDL1 OSGEPL1 OXSR1 PAOX PARD3B PEMT PGM2 PLCB2 PLCD3 PLD6 PLEKHM1 PMS1 PNPO POLR1G POLR3B PPM1N PPP1R13L PPP1R37 PPP2R2D PRAP1 PROX1 PRPSAP2 PRR15L PSME3 PTPN14 PTTG1 PTTG2 PVR PWWP2A PWWP2B QPCTL QSOX1 RAI1 RAPH1 RASD1 RASGRP1 RCAN2 RELL1 RFC1 RGS8 RNF145 RPL14 RPL32 RPL9 RPRML RPS6KC1 RPSA RTN2 RUNDC3A RUNX2 SACK1G SCN10A SCN11A SCN5A SHMT1 SIX5 SLC25A38 SLC25A39 SLC40A1 SLC47A1 SLC47A2 SLC5A10 SLC6A11 SLC6A6 SLU7 SMCR8 SMYD2 SNRPD2 SP6 SPATA32 SPATS1 SPECC1 SPPL2C SPRN SREBF1 SRP14 STAT1 STH STK32C STRADB STX6 SUMO1 SUPT3H SYCE1 TBC1D1 TBC1D26 TBC1D28 TBKBP1 TBX21 TFPI THBS1 TLR1 TLR10 TLR6 TMCO5A TMEM11 TMEM156 TMEM237 TMEM263 TMEM43 TNFRSF13B TOM1L2 TOMM40 TOP3A TRAK2 TRAPPC6A TSLIG3B TTC1 TTC21A TUBGCP2 TVP23B UBE2K UBLCP1 UGDH ULK2 USH2A USP22 USP6 UTF1 VASP VENTX VIPR1 WASHC4 WDR12 WDR19 WDR48 WDR75 WNT3 WNT7A WNT9B XIRP1 XPC XPR1 ZBED8 ZDBF2 ZNF112 ZNF155 ZNF222 ZNF225 ZNF226 ZNF227 ZNF230 ZNF233 ZNF235 ZNF283 ZNF284 ZNF285 ZNF286A ZNF287 ZNF296 ZNF511 ZNF619 ZNF624 ZNF648 ZSWIM2

Column: media-2.xlsx-Table_S16_gene2func_heatmap2-Unnamed_1
Genes (375): AARS2 ABI2 ACAA1 ACBD4 ACVR2B ADAM11 ADAM19 ADAM8 ADGRA1 ADORA2B ADRA1B AKAP10 AKAP19 ALDH3A1 ALDH3A2 ALKBH5 ALS2 ANKAR ANKRD63 AOC2 APOC1 APOC2 APOC4 APOE APPL2 ARHGAP27 ARL17A ARL17B ASNSD1 ATP10B ATPAF2 B9D1 BCAM BECN1 BLOC1S3 BMPR2 BNIP3 BUB1B C12orf75 C17orf58 C1QL1 C1QTNF2 CACNA1E CALCRL CALY CAND2 CAPN7 CARF CATSPERT CBLC CCDC144A CCDC174 CCDC43 CCK CCNJL CCR8 CD28 CDC27 CDK15 CDRT15L2 CEACAM16 CEACAM19 CENPF CEP350 CFAP46 CFLAR CHCHD4 CLASRP CLPTM1 COL3A1 COL5A2 COPS3 CRHR1 CSRNP1 CTLA4 CTNNB1 CX3CR1 CYFIP2 CYP20A1 CYP2E1 DBF4B DCAKD DHRS7B DHX9 DMPK DMWD DNAAF19 DPYSL4 DRC3 DRC5 DRG2 DTHD1 EBF1 ECHS1 EFCAB13 EFTUD2 EIF1B EIF2AK4 EML2 ENPP4 ENPP5 ENTPD3 EPN2 ERCC1 ERCC2 EVPLL EXOG FABP6 FAM114A1 FAM117B FAM194C FBLN2 FBXO46 FBXW10 FGD5 FLACC1 FLCN FLII FMNL1 FNDC9 FOSB FOXO3 FSIP1 FUOM FZD2 FZD7 GABRA1 GABRA6 GABRB2 GEMIN7 GFAP GID4 GJC1 GLS GORASP1 GOSR2 GPR176 GPR4 GRAP GRN HDAC11 HEXIM1 HEXIM2 HIBCH HIGD1B HOXB1 HOXB2 ICA1L ICOS IER5 IGSF23 IL12B INO80D INPP1 INPP5A IRF2BP1 ITGA9 ITGB3 JAKMIP3 KANSL1 KCNK2 KCTD3 KIAA1614 KIF18B KLB KLC3 KLF3 KLHL5 KNDC1 KPNB1 KRT17 LGALS9B LGALS9C LHX4 LIAS LLGL1 LRRC27 LRRC37A LRRC37A2 LRRC37A3 LYPD5 LYZL4 MAP2K3 MAPK7 MAPT MED9 MEIOC METTL3 MFAP4 MFSD6 MIEF2 MOBP MPP3 MPP4 MPRIP MR1 MSTN MTG1 MYD88 MYL4 MYO15A MYRIP NAB1 NANOS2 NBEAL1 NECTIN2 NEMP2 NIPAL4 NKX6-2 NMT1 NOP58 NPEPPS NR2C2 NRP2 NSF NT5M NUAK1 NUP210 OPA3 ORMDL1 OSGEPL1 OXSR1 PAK6 PAOX PARD3B PEMT PGM2 PLCB2 PLCD3 PLD6 PLEKHM1 PMS1 PNPO POLR1G POLR3B PPM1N PPP1R13L PPP1R37 PPP2R2D PRAP1 PROX1 PRPSAP2 PRR15L PSME3 PTPN14 PTTG1 PTTG2 PVR PWWP2A PWWP2B QPCTL QSOX1 RAI1 RAPH1 RASD1 RASGRP1 RCAN2 RELL1 RFC1 RGS8 RNF145 RPL14 RPL32 RPL9 RPRML RPS6KC1 RPSA RTN2 RUNDC3A RUNX2 SACK1G SCN10A SCN11A SCN5A SHMT1 SIX5 SLC25A38 SLC25A39 SLC40A1 SLC47A1 SLC47A2 SLC5A10 SLC6A11 SLC6A6 SLU7 SMCR8 SMYD2 SNRPD2 SP6 SPATA32 SPATS1 SPECC1 SPPL2C SPRN SREBF1 SRP14 STAT1 STH STK32C STRADB STX6 SUMO1 SUPT3H SYCE1 TBC1D1 TBC1D26 TBC1D28 TBKBP1 TBX21 TFPI THBS1 TLR1 TLR10 TLR6 TMCO5A TMEM11 TMEM156 TMEM237 TMEM263 TMEM43 TNFRSF13B TOM1L2 TOMM40 TOP3A TRAK2 TRAPPC6A TSLIG3B TTC1 TTC21A TUBGCP2 TVP23B UBE2K UBLCP1 UGDH ULK2 USH2A USP22 USP6 UTF1 VASP VENTX VIPR1 WASHC4 WDR12 WDR19 WDR48 WDR75 WNT3 WNT7A WNT9B XIRP1 XPC XPR1 ZBED8 ZDBF2 ZNF112 ZNF155 ZNF222 ZNF225 ZNF226 ZNF227 ZNF230 ZNF233 ZNF235 ZNF283 ZNF284 ZNF285 ZNF286A ZNF287 ZNF296 ZNF511 ZNF619 ZNF624 ZNF648 ZSWIM2

Column: media-2.xlsx-Table_S19_gwas_catalog-Unnamed_18
Genes (20): AKAP10 ALKBH5 APOC1 APOE ARHGAP27 BCAM BMPR2 KLF3 MAP3K14 MR1 NBEAL1 PWWP2A RAPH1 RASD1 RPSA SLC40A1 SUMO1 TLR10 TOMM40 ULK2

Column: media-2.xlsx-Table_S19_gwas_catalog-Unnamed_19
Genes (22): AKAP10 APOC1 APOE ARHGAP27 ARL17B ASNSD1 CYP20A1 FABP6 FAM117B IER5 KCNK2 LLGL1 MED9 MOBP NECTIN2 NOP58 NUAK1 PEMT THBS1 TLR1 TLR10 WNT7A

Column: media-2.xlsx-Table_S19_gwas_catalog-Unnamed_20
Genes (43): ABI2 AKAP10 AKAP19 ALKBH5 APOC1 APOE ARHGAP27 ARL17A CYP20A1 FABP6 FAM114A1 FAM117B ICA1L IER5 INPP5A KIAA1614 KLF3 MAP3K14 MIEF2 MOBP MR1 MYO15A NBEAL1 NECTIN2 NKX6-2 NUAK1 PEMT PMS1 PWWP2A RAI1 RAPH1 RUNX2 SMCR8 SPECC1 STX6 SUMO1 TLR1 TLR10 TOMM40 TOP3A TTC1 WDR12 WNT3
